Gene lists read by software from the paper's tables and supplementary files (Rummagene). Names were converted to human gene symbols, whatever the organism studied; row order is not kept.

Genes (9): C1RL, CERT1, CRP, CTSZ, FAM177A1, NECTIN2, PTPRD, SLITRK3, UBE2G2
Column: 42003_2023_Article_5454.nxml--Entrez_gene_symbol_protein_symbol
Caption: In the MR analysis of protein effect on AD susceptibility, **2**  Results of Mendelian randomization analysis relating cognition-associated proteins with Alzheimer’s diseaseNECTIN2CRPCTSZFAM177A1SLITRK3C1RLUBE2G2CERT1PTPRD

Genes (238): ABHD14A, ADAM22, ADAMTS13, ADAMTSL2, ADGRG1, AGRP, ALDOC, ALPG, AMBP, ANG, ANGPT2, ANTXR1, ANTXR2, APLP1, APOC1, ARFIP2, ARHGAP36, ASGR1, ATF6, ATP5PF, B2M, B4GALT2, B4GALT6, BCAN, BPNT2, C1GALT1C1, C1QTNF1, C1QTNF3, C1RL, C5, C9, CA3, CA6, CACNA2D3, CAPG, CARD19, CBLN4, CBR3, CCDC126, CCDC50, CCL14, CCL15, CCL18, CD14, CD248, CD8A, CDCP1, CDON, CERT1, CFHR2, CHST9, CILP2, CLEC3B, CLSTN3, CNDP1, CNPY3, CNTN1, COL13A1, COL18A1, COL28A1, COL6A3, COMT, CREBBP, CRP, CST3, CTSA, CTSV, CTSZ, CXCL13, CXCL16, DDOST, DEFA5, DEFB4A, DNAJB12, DNAJB9, DNER, DPY30, DSC2, EDN2, EFEMP1, EFNA4, EGFR, EHMT2, ENPP5, EPHA2, ERBB3, EWSR1, F2, F3, FABP1, FABP4, FAM177A1, FAM20B, FAP, FBLN5, FGF9, FGL1, FLT1, FSTL1, FSTL3, GABARAPL1, GALNT13, GDF15, GIP, GLIPR2, GM2A, GNPTG, GOLM1, HAVCR1, HAVCR2, HDGFL2, HHIP, HPGDS, HS6ST3, HSPB6, HTRA1, IGDCC4, IGFALS, IGFBP4, IGFBP5, IGFLR1, IGLON5, IHH, IL18BP, IL1RN, IL22, ITIH3, ITIH4, KDR, KLKB1, KRT20, LEFTY2, LILRA4, LILRA5, LRIG3, LRP11, MAN1A2, MBL2, MDGA2, MET, MMP12, MMP19, MMP7, MSR1, MXRA8, MZB1, NAGPA, NBL1, NCAN, NDST1, NECTIN2, NELL1, NOTCH1, NOTUM, NPPB, NPTXR, NTRK3, OAF, OIT3, OMG, PGRMC1, PI3, PLA2G2A, PLAUR, PLBD1, PPY, PSMB1, PTGFRN, PTK7, PTPRD, PXDN, QSOX2, RARRES2, RBL2, RBP5, RBP7, REG1A, REG3A, REG4, REN, RNASE1, RNASE4, RNASE6, ROR2, RSPO3, RSPO4, S100A12, S100A9, SCG3, SDF2L1, SECTM1, SELENOM, SEMA6B, SERPINA3, SERPINB1, SET, SLAMF1, SLITRK3, SLPI, SMOC1, SPINK14, SPINK4, SPON1, SPON2, SPP1, SRSF7, ST3GAL6, STC1, STX12, SUMF1, SVEP1, TAGLN, TFF2, TFF3, THBS2, TIMP4, TMED10, TMEM132A, TMEM132B, TMPO, TNFRSF11B, TNFRSF1A, TNFRSF1B, TNFSF12, TNFSF15, TNXB, TRA2B, TRAPPC3, TREM1, TWSG1, TXNDC5, UBE2G2, UST, VEGFA, WFDC1, WFDC2, WFIKKN2, YBX1
Column: 42003_2023_5454_MOESM4_ESM.xlsx-SD9-Unnamed_1
Caption: A flowchart of the primary analyses is presented in Fig. **1**  Supplementary Data 1-41

Genes (92): AGRP, AMBP, ANGPT2, ANTXR2, ARHGAP36, ASGR1, B2M, C1QTNF3, C1RL, C5, CA3, CAPG, CCDC126, CCL18, CD14, CD248, CDCP1, CILP2, CLSTN3, COL28A1, COL6A3, CREBBP, CRP, CST3, CTSV, CTSZ, CXCL13, DEFA5, DPY30, EFEMP1, EFNA4, EGFR, EHMT2, ENPP5, EPHA2, EWSR1, FABP4, FBLN5, FSTL3, GABARAPL1, GDF15, GLIPR2, GM2A, GOLM1, HAVCR1, HAVCR2, HSPB6, HTRA1, IGDCC4, IL18BP, ITIH4, LILRA5, MMP12, MMP7, MSR1, NPPB, OIT3, PLA2G2A, PLAUR, PPY, PXDN, RARRES2, RNASE1, RNASE4, RNASE6, RSPO3, S100A12, SELENOM, SEMA6B, SERPINA3, SLITRK3, SMOC1, SPINK4, SRSF7, STC1, SVEP1, TAGLN, TFF3, THBS2, TMPO, TNFRSF11B, TNFRSF1A, TNFRSF1B, TNFSF15, TRA2B, TRAPPC3, TREM1, UBE2G2, VEGFA, WFDC1, WFDC2, WFIKKN2
Column: 42003_2023_5454_MOESM4_ESM.xlsx-SD12-Unnamed_1
Caption: A flowchart of the primary analyses is presented in Fig. **1**  Supplementary Data 1-41

Genes (96): ADAM22, ADAMTS13, ADGRG1, AGRP, AMBP, ANG, ANGPT2, APLP1, ASGR1, BCAN, C1QTNF1, CA3, CA6, CAPG, CCL14, CCL15, CCL18, CD8A, CDCP1, CDON, CERT1, CLSTN3, CNDP1, CNTN1, COL18A1, COMT, CST3, CTSV, CTSZ, CXCL13, CXCL16, DEFB4A, DNER, DSC2, EFEMP1, EFNA4, EGFR, EPHA2, ERBB3, F3, FABP4, FAP, FSTL3, GDF15, HAVCR1, HAVCR2, HPGDS, IL18BP, IL1RN, KDR, LILRA5, LRP11, MBL2, MET, MMP12, MMP7, MSR1, NBL1, NCAN, NECTIN2, NOTCH1, NPPB, NPTXR, NTRK3, OMG, PI3, PLAUR, PPY, PTK7, RARRES2, REG1A, REG3A, REG4, REN, RSPO3, S100A12, SLAMF1, SMOC1, SPON1, SPON2, SPP1, STC1, TFF2, TFF3, THBS2, TIMP4, TNFRSF11B, TNFRSF1A, TNFRSF1B, TNFSF12, TNXB, TREM1, TXNDC5, VEGFA, WFDC2, WFIKKN2
Column: 42003_2023_5454_MOESM4_ESM.xlsx-SD14-Unnamed_1
Caption: A flowchart of the primary analyses is presented in Fig. **1**  Supplementary Data 1-41

Genes (24): BCAN, C5, C9, CA6, CAPG, CRP, CTSZ, CXCL13, EFEMP1, EFNA4, EHMT2, EPHA2, GDF15, IL18BP, IL1RN, ITIH4, MMP7, NTRK3, PLAUR, REN, SEMA6B, TFF2, TFF3, TNFSF12
Column: 42003_2023_5454_MOESM4_ESM.xlsx-SD15-Unnamed_1
Caption: A flowchart of the primary analyses is presented in Fig. **1**  Supplementary Data 1-41

Genes (81): ADAMTSL2, ADGRG1, AGRP, ALDOC, ANTXR1, APLP1, ARFIP2, B4GALT2, BCAN, C1GALT1C1, C1QTNF1, C1QTNF3, C5, C9, CA6, CCDC126, CDON, CERT1, CILP2, CLEC3B, CNDP1, CNPY3, COL6A3, CST3, CXCL13, DEFB4A, DNAJB9, EFNA4, EGFR, EHMT2, ENPP5, EPHA2, EWSR1, F2, FAM177A1, FAM20B, GDF15, HPGDS, IGFALS, IGFLR1, IL1RN, KLKB1, MAN1A2, MMP12, MMP19, MMP7, MXRA8, NDST1, NECTIN2, NELL1, NPTXR, NTRK3, OAF, PI3, PPY, PTPRD, PXDN, RARRES2, REN, RNASE1, RNASE6, S100A9, SCG3, SET, SLAMF1, SLITRK3, ST3GAL6, STC1, SVEP1, TFF3, THBS2, TMED10, TMEM132A, TNFRSF11B, TNFRSF1B, TRA2B, UBE2G2, UST, WFDC1, WFDC2, YBX1
Column: 42003_2023_5454_MOESM4_ESM.xlsx-SD16-Unnamed_1
Caption: A flowchart of the primary analyses is presented in Fig. **1**  Supplementary Data 1-41

Genes (95): ADAMTSL2, AGRP, ALDOC, ANG, ANGPT2, ANTXR1, ANTXR2, APLP1, ARFIP2, B2M, B4GALT2, BCAN, BPNT2, C1QTNF1, C1QTNF3, C5, C9, CA3, CAPG, CBR3, CCDC126, CHST9, CLEC3B, CLSTN3, CNDP1, COL18A1, COL28A1, COL6A3, CST3, CXCL13, DNAJB12, DNAJB9, EFEMP1, EGFR, EHMT2, ENPP5, EPHA2, FABP4, FAM177A1, FAM20B, GDF15, HAVCR2, HPGDS, HTRA1, IGFALS, IGFBP4, IGFLR1, IGLON5, IL1RN, KLKB1, MMP12, MMP7, MXRA8, NBL1, NDST1, NECTIN2, OAF, PI3, PLAUR, PTK7, PTPRD, PXDN, QSOX2, RARRES2, REN, RNASE1, RNASE6, RSPO4, S100A12, S100A9, SCG3, SEMA6B, SERPINA3, SET, SLAMF1, SLITRK3, SLPI, SPINK14, SPINK4, SRSF7, ST3GAL6, SVEP1, TFF2, TFF3, THBS2, TMED10, TMEM132A, TMEM132B, TNFRSF1B, TRA2B, TREM1, UBE2G2, UST, WFDC2, YBX1
Column: 42003_2023_5454_MOESM4_ESM.xlsx-SD17-Unnamed_1
Caption: A flowchart of the primary analyses is presented in Fig. **1**  Supplementary Data 1-41

Genes (202): ABHD14A, ADAM22, ADAMTS13, ADAMTSL2, ADGRG1, AGRP, ALDOC, AMBP, ANG, ANGPT2, ANTXR1, ANTXR2, APLP1, APOC1, ARFIP2, ARHGAP36, ASGR1, ATF6, ATP5PF, B2M, B4GALT2, B4GALT6, BCAN, BPNT2, C1GALT1C1, C1QTNF1, C1QTNF3, C1RL, C5, C9, CA3, CA6, CACNA2D3, CAPG, CBLN4, CCDC126, CCL14, CCL15, CCL18, CD248, CD8A, CDCP1, CDON, CERT1, CILP2, CLEC3B, CLSTN3, CNDP1, CNPY3, CNTN1, COL13A1, COL18A1, COL28A1, COL6A3, CREBBP, CRP, CST3, CTSV, CTSZ, CXCL13, CXCL16, DDOST, DEFA5, DEFB4A, DNAJB9, DNER, DPY30, DSC2, EFEMP1, EFNA4, EGFR, EHMT2, ENPP5, EPHA2, ERBB3, EWSR1, F2, FABP4, FAM177A1, FAM20B, FAP, FBLN5, FGF9, FGL1, FSTL3, GABARAPL1, GDF15, GIP, GLIPR2, GM2A, GNPTG, GOLM1, HAVCR1, HAVCR2, HHIP, HPGDS, HS6ST3, HSPB6, HTRA1, IGDCC4, IGFALS, IGFBP5, IGFLR1, IL18BP, IL1RN, IL22, ITIH3, KDR, KLKB1, KRT20, LEFTY2, LILRA5, LRIG3, LRP11, MAN1A2, MMP12, MMP19, MMP7, MSR1, MXRA8, MZB1, NAGPA, NBL1, NCAN, NDST1, NECTIN2, NELL1, NOTCH1, NOTUM, NPPB, NPTXR, NTRK3, OAF, OIT3, OMG, PGRMC1, PI3, PLA2G2A, PLBD1, PPY, PSMB1, PTGFRN, PTPRD, PXDN, QSOX2, RARRES2, RBL2, RBP7, REG1A, REG3A, REG4, REN, RNASE1, RNASE4, RNASE6, ROR2, RSPO3, S100A12, S100A9, SCG3, SERPINA3, SERPINB1, SET, SLAMF1, SLITRK3, SMOC1, SPINK14, SPINK4, SPON2, SPP1, SRSF7, ST3GAL6, STC1, STX12, SUMF1, SVEP1, TAGLN, TFF2, TFF3, THBS2, TMED10, TMEM132A, TMEM132B, TMPO, TNFRSF11B, TNFRSF1A, TNFRSF1B, TNFSF12, TNFSF15, TNXB, TRA2B, TRAPPC3, TREM1, TWSG1, TXNDC5, UBE2G2, UST, VEGFA, WFDC1, WFDC2, WFIKKN2, YBX1
Column: 42003_2023_5454_MOESM4_ESM.xlsx-SD19-Unnamed_1
Caption: A flowchart of the primary analyses is presented in Fig. **1**  Supplementary Data 1-41

Genes (180): ADAM22, ADAMTS13, ADAMTSL2, ADGRG1, AGRP, ALDOC, ALPG, AMBP, ANG, ANGPT2, ANTXR1, ANTXR2, APLP1, ARFIP2, ASGR1, ATF6, B2M, B4GALT2, B4GALT6, BCAN, BPNT2, C1QTNF1, C1QTNF3, C5, C9, CA3, CACNA2D3, CAPG, CARD19, CBR3, CCDC126, CCDC50, CCL14, CCL15, CD14, CD248, CDCP1, CDON, CFHR2, CHST9, CILP2, CLEC3B, CLSTN3, CNDP1, CNTN1, COL18A1, COL28A1, COL6A3, COMT, CST3, CTSA, CTSV, CTSZ, CXCL13, CXCL16, DEFA5, DEFB4A, DNAJB12, DNAJB9, DNER, DPY30, EDN2, EFEMP1, EGFR, EHMT2, ENPP5, EPHA2, F3, FABP1, FABP4, FAM177A1, FAM20B, FAP, FBLN5, FGF9, FGL1, FLT1, FSTL1, FSTL3, GABARAPL1, GALNT13, GDF15, GIP, GLIPR2, GM2A, GNPTG, HAVCR1, HAVCR2, HPGDS, HS6ST3, HSPB6, HTRA1, IGFALS, IGFBP4, IGFLR1, IGLON5, IHH, IL18BP, IL1RN, KDR, KLKB1, LEFTY2, LILRA4, LILRA5, LRIG3, MBL2, MDGA2, MMP12, MMP7, MSR1, MXRA8, MZB1, NBL1, NCAN, NDST1, NECTIN2, NELL1, NOTCH1, NPPB, NPTXR, OAF, OMG, PI3, PLA2G2A, PLAUR, PLBD1, PTK7, PTPRD, PXDN, QSOX2, RARRES2, RBL2, RBP5, REG1A, REG3A, REN, RNASE1, RNASE4, RNASE6, ROR2, RSPO4, S100A12, S100A9, SCG3, SDF2L1, SEMA6B, SERPINA3, SET, SLAMF1, SLITRK3, SLPI, SPINK14, SPINK4, SPON1, SPON2, SRSF7, ST3GAL6, SUMF1, SVEP1, TAGLN, TFF2, TFF3, THBS2, TIMP4, TMED10, TMEM132A, TMEM132B, TNFRSF1A, TNFRSF1B, TNFSF15, TRA2B, TRAPPC3, TREM1, TWSG1, TXNDC5, UBE2G2, UST, VEGFA, WFDC2, YBX1
Column: 42003_2023_5454_MOESM4_ESM.xlsx-SD20-Unnamed_1
Caption: A flowchart of the primary analyses is presented in Fig. **1**  Supplementary Data 1-41

Genes (8): C1RL, CERT1, CRP, CTSZ, FAM177A1, PTPRD, SLITRK3, UBE2G2
Column: 42003_2023_5454_MOESM4_ESM.xlsx-SD35-Unnamed_1; 42003_2023_5454_MOESM4_ESM.xlsx-SD36-Unnamed_1
Caption: A flowchart of the primary analyses is presented in Fig. **1**  Supplementary Data 1-41

Genes (14): ARFIP2, C1RL, CERT1, CRP, CTSA, CTSZ, FAM177A1, IGFBP4, IL1RN, PTPRD, RBP5, SDF2L1, SLITRK3, UBE2G2
Column: 42003_2023_5454_MOESM4_ESM.xlsx-SD37-Unnamed_1; 42003_2023_5454_MOESM4_ESM.xlsx-SD40-Unnamed_1
Caption: A flowchart of the primary analyses is presented in Fig. **1**  Supplementary Data 1-41

Genes (8): ARFIP2, CTSA, CTSZ, FAM177A1, IGFBP4, IL1RN, RBP5, SDF2L1
Column: 42003_2023_5454_MOESM4_ESM.xlsx-SD38-Unnamed_1; 42003_2023_5454_MOESM4_ESM.xlsx-SD39-Unnamed_1
Caption: A flowchart of the primary analyses is presented in Fig. **1**  Supplementary Data 1-41

Paper: PMC10624811
